Paper: PMC11701430 (part 2 of 2)
Source: Rummagene, which extracts columns of genes from supplementary tables. Genes are given as human symbols even where the study used another organism, and not in the table's order.

Column: ccr-24-1240_supplementary_table_7_suppst7.xlsx-Supp_Table_7-Supplementary_Table_7
Genes (1935): CTNNA2 QSOX1 CD99 WDR73 MCTP2 MIPEP THOC5 ALK FGD5 ADAM20 SLC16A14 PICK1 EPB41L4B SGCD ARPP19 TUBB2B AGTPBP1 PRR18 TNFSF13B ACYP1 JPH3 KRT80 PSMD11 UGCG OGA MSS51 SLC40A1 WASF3 TMC7 MID2 WDFY3 RETREG1 PPARGC1A GABRB3 SUMO1 SDHAF4 NKD1 CEP152 SPIN2A IFNE MYO1D CNOT9 PON2 NLGN3 DYNC2I1 TMEM163 PAPLN ME3 ZNF277 HSPB3 PAG1 CCDC80 NR5A2 ARHGAP35 TAFA2 AGAP6 HTRA1 GRAMD2B CD22 GRIN3A TRMT1 XIAP DDX25 CTXN3 ST6GAL1 CDH24 PARP11 VSTM1 CCDC28B TGDS PLD3 XDH CDH19 SHISAL1 KIAA0408 SOCS4 GAR1 PDGFD MOCS1 HMGCL TMEM117 TMPRSS15 TOR3A DUSP19 DCDC1 HDAC11 SDR16C5 ABI1 TATDN1 SLC30A10 DET1 TREH PLD5 SNAPC1 XIRP2 TMEM179 EHD3 HSPA9 TRA2B TMPO PAPOLG AGA FILIP1 IDUA GRB14 CNOT6L HRNR JAK1 RGS17 ST18 BIVM IFNAR1 C1QTNF7 BIK PRSS12 ITGAL RGL1 BTLA FRMPD4 TACR1 ZFR2 KRT6B FABP7 FAM181A NEXN TRMU CAMSAP1 SYBU KCNMB2 PLK5 SLC28A3 SLC71A2 SLC6A15 TMEM26 SGK1 INHBA MYH2 FREM3 MFAP1 ZNF385B PAMR1 ATL2 PTPRD MR1 ENTPD7 DERA ADGRE2 CACNA1E EGF DCAF7 KIF18A IL2RA PML ANLN C14orf93 MAGT1 TUBB2A ITIH5 SYCP2L SEL1L3 GATM TMPRSS13 VMP1 TCEANC2 NINJ2 ERC2 IBTK TCAIM TMEM182 MAML1 WDR27 ZCCHC8 MED12 ELMO1 POMGNT2 FH CAPZA1 CERS6 BTBD16 STAG2 PAGR1 UQCRC1 FAM107B DHRS12 GCOM1 TAGLN3 POLG SLC26A6 SULT2B1 RPS6KA6 ERMARD SOX6 TBX4 PTK7 LRRK1 GABRG3 IL17D UNC13C TUNAR OVGP1 DNTTIP1 TATDN3 C4B TRIM61 GFRA4 CYTH4 ADD3 MT-ND3 KASH5 IL33 ZFPM1 PIR SYNGAP1 COG6 PTPRB ZNF117 CKM CCDC81 DTX3 TJP2 ABHD18 TMUB1 IKZF2 VCL OXR1 PRPF8 KIAA1549L TSNAX TOP2B MTSS2 STRN EPS8L2 SH3TC1 SLC25A39 PLCB4 TNFSF14 WT1 RBM46 SNORC ASTN1 GFOD1 NKAIN2 PCDHB15 PRELID3B INTS5 PFKM SVIP RRH EIF3L TARM1 RGS7BP C1QTNF1 CRYM HIVEP2 HBS1L SORCS2 KHDRBS2 NIPSNAP1 JHY DYNC1H1 ZRANB1 UBE2D3 SKAP2 CHD2 ANKRD10 PSMA3 CYP4F2 IL1R1 LGR4 ADGRD1 DPF3 STX10 ZNF618 HELB SLCO1C1 BMX GALNT7 SHE CR1L ZNF395 PEX7 VCX2 CTTNBP2NL VTA1 CLIC5 MTCH1 CMTM8 CD46 MPPED2 GSG1L2 SUSD4 CD38 ZNF74 EED AMMECR1 RUFY1 FAM20C CADM3 ELOVL6 WFDC3 COPE RIT2 VAT1L TLN1 CRYGN PM20D1 SHANK3 SIGLEC15 ARHGAP1 EDNRA HMOX1 GNAS VNN2 EPDR1 EPS15L1 TNRC6B HTR4 PLCB1 GINS3 RBMY1E GALC ABHD13 EEF1D CTNND2 ABCA13 MID1 N4BP2L2 AP3S1 ZFAND1 SERPINB5 WDR31 CYB5A TNNT3 MYH8 RARRES1 CELF4 TMEM51 DSG1 PPM1A EPHA7 FASTK HIKESHI TPP2 GCHFR MAP3K2 UBE2C ELMO3 ADGRB3 CFAP210 SOX5 EML4 MACC1 BMAL1 DMRT3 SGCG GIMAP8 SLC5A2 NLGN4Y SEZ6L2 DOP1A APC2 ARHGAP21 EPCAM PIK3C2G PLAC8L1 CAPN14 CTSV ANKRD50 C3 ADAM19 PLEKHA1 DCLK3 KIAA1217 FABP1 ZEB2 CCDC172 AMZ1 CTSB PEDS1-UBE2V1 AK4 NDUFC2-KCTD14 STK39 NSUN6 WASHC3 RAB11FIP2 CORIN NR4A1 DERL2 DLC1 IMPA1 DENND2C SEC14L5 KIF5A DCDC2 MRPL44 PPP4R4 LURAP1L CPE DOCK2 TOP1 FAM171B NACC1 SLC10A1 NMNAT3 RNF222 TDRD3 SH3RF2 LGALS9C MYL1 CHRNA7 CBLB H2AC8 ATP9A PKIB SS18L1 ERGIC2 CEP43 ELFN1 HMGXB4 ZNF614 MRPL1 CCDC170 GPX4 MARVELD3 RNGTT SEMA3D BAZ1B C19orf73 OOEP HERC3 CDH13 FAM86B2 FREM1 FRRS1L DTHD1 MSLN CLINT1 SEMA6D RHOBTB1 SGMS1 CTDSPL2 BEST2 TRPC7 FAM241A MIER1 SEL1L ISM1 VSTM5 NFIX LRRC61 RDH8 ALDH8A1 BATF RAB22A PRR16 CACNA1B MACROH2A1 MIGA1 ZC2HC1A PAXIP1 PMS1 UPK3A COLEC12 NPEPL1 CD36 CHD8 FCRL2 ENO4 PPP4C NRXN3 IL20RA SLC2A10 BPTF ARPP21 NES ZMIZ1 ESR2 SAMD4A C7 LRP12 SEMA3C USP50 JAKMIP1 NBEAL2 SCGB1D4 NRG1 CACNG4 SIGLEC10 ALKBH1 B3GAT2 TNR DYNLT5 ALG8 OSBPL1A CIMAP2 SERTM1 CBL CLNK CLEC4D C21orf58 PPFIA4 DNMT3A COL19A1 CDH3 SH2D4A NTSR2 VSIG2 RPL22L1 HS3ST3A1 LEF1 CDC42EP2 LMO2 DNAJB9 TTC21B NRXN1 TET2 GTF2E1 TBX1 ADSS2 ATXN2 PTPRO GPR157 MAPRE2 INS-IGF2 DOK5 MYO1A UBAC2 PTPRC MYH4 ALG5 CORO1C SERPINE1 SAR1B FOXF2 CDHR1 LPIN1 DCHS1 PLBD1 GIPC1 HDHD2 PDIK1L E2F5 GDF6 SCNN1A PDCL2 RNF141 GATA6 GRM5 EBAG9 OSTF1 CDH23 MEGF9 TMEM98 LPIN3 ZDHHC6 NANOGP8 OSGEPL1 C6orf120 SDF4 PRLR SLC25A48 PDE3A PADI2 C4BPB FGF20 PAPSS1 ZNF385A ZBTB4 TPRX1 COL15A1 ENPEP ZFP91 KRAS CFTR ZNF84 NFASC TEX36 PSMB6 GLYAT GRIA2 WHR1 C11orf65 FDFT1 SLC25A27 SRGAP1 ZDHHC11B CPQ KRABD3 NDUFB9 RXFP1 WDR35 ARL5B TP63 PLEKHM2 LIPK SLIRP ERCC5 HNF4G OCA2 CATSPER3 MAP2 MARCOL NR2C1 ALOX15B NDRG1 SRGAP2C IL17RA GFM1 CLOCK COL2A1 HERC2 CDC50A ELAVL2 IDE KCNH7 CFAP52 IL10RB GDNF MYH13 TRHR RHAG SERINC1 RPAP2 ZNF41 MROH2A MOB2 LMNB1 DCAF17 LRIT3 SRPRA SLC24A3 HOOK1 RASGEF1B EIF5A2 TNS1 MRAP TMTC3 RFX8 CCDC192 FBP2 LRSAM1 ADGRL4 ESCO2 PNLIPRP3 TACC2 ZBED3 JADE2 TSHZ1 HSF2 ERGIC1 TRIOBP RIPOR2 SYNCRIP ACRBP VSIG10 MDGA2 AMPH AKNAD1 AMPD1 CDH8 ARRB1 RBM20 ANO3 ZNF543 PARG SKOR1 IRAK4 NMD3 GALNT13 HCN1 ZAN MTCL3 CDON CNN1 ING3 PCSK1 RABL3 TEX22 PHLDB2 EMILIN3 STAM2 VWA5B1 CYP2J2 CTSZ TLK1 VAV1 GMPS PKHD1 CDKN3 DLGAP2 ASAP1 CD6 SLC27A1 ACTR3C ENPP3 DNM1L PDE1C NUP188 ZCCHC24 ARHGEF28 HGD TMEM181 CHMP7 TNIP1 HTRA3 NFIB HAS2 CLSTN2 RNF183 FCHO1 GDAP1 CHL1 LRFN5 NEURL4 PSMA5 SMAP1 GAPVD1 MYO6 MOV10 P2RX3 HSD3B1 ELOF1 TSPAN14 ENTREP2 FCAMR MORC4 TBC1D15 EMSY TMEM255B SLC7A11 LRRC4C MUC6 SLC30A1 NUP210 LHPP APBB1 CAGE1 CCDC71 EEF2 ZNF492 FAM78B SPATA6 CFAP161 CYP2C19 CNTN3 MAST4 AEN BAIAP2L1 CFAP70 DAW1 DHX35 ANKRD9 PIGZ PHIP PLCG1 LSP1 CACNA1H CADM2 SLC13A4 MED13L CREB5 ACOX1 NIBAN1 TOMM20L BMAL2 ABRA AMPD3 ZNF804B SRSF5 MYOC ZNF343 ISG20 SLC15A4 C1orf167 DMRTA1 BCLAF1 ZGRF1 SLC25A18 CALM3 OPRD1 AKAP10 TOM1 NUP50 FCGR2A CEP57L1 USP33 TMBIM4 MINPP1 LIPH NCKAP1 TNK2 ITGA8 PLAG1 CDH20 THAP5 FBXW5 ADGRF5 SRGAP2 SP100 KCNIP1 FCRL3 ZC2HC1B ADA HSD3B2 ZNF676 GPC6 CHST15 FBXO34 IRF4 IZUMO2 TET1 SGCZ SLC31A1 PDZRN4 FRMD4B CACNA1I WDR49 CDH5 MSR1 RBFOX1 INTS14 CHRNA2 COPZ1 LIN7A WDR12 STIL CNR2 IKZF1 DNASE1L3 CD86 GULP1 HSF1 PITX1 FRRS1 SERPING1 MICAL2 C1orf198 CEP85L PKIA KCNH8 SYNJ2BP-COX16 RGPD2 MTCL1 FSHR KIAA0040 GXYLT1 FSTL3 SLC9A3 EHBP1 KRT38 GCM2 TEK C5orf52 USP40 NEBL PRR5 C1orf87 ARHGAP15 THAP12 PRKCB TNFRSF10A RUNDC3A TPBG RAD51AP2 UTP20 TSC22D3 EFHD2 ST8SIA6 EBF4 MLLT10 NFATC2 RHOT1 BMP6 NLGN4X USP15 CNTN1 APOBEC1 OPCML STYX ITGA9 MRPS11 DCAF4 LEPR RAD21 HELLS GOLIM4 DNAJC15 SFT2D1 PPHLN1 KCNA4 SCN11A YARS2 MSMO1 DCTD RNF185 TEX30 CRY2 KIF26B WNT7B MGAT5 DMXL2 PRKACB C12orf42 FOXQ1 TNS3 ADGRL3 CSMD1 TGFBI LIPN PRDM16 LAMA1 SLC13A3 PRPF4 STXBP3 PIP4K2C CEP128 GPR84 AHRR HS3ST1 GTF2H5 DAGLA F5 RERG TUBD1 PTH2 PTGR3 CHRM2 CABYR EEF1AKMT1 PATE4 SENP6 QTMAN TMSB15B NMBR HMX1 DECR1 SNX20 RPS4Y1 ACSL1 C1orf35 ZNF793 COL14A1 FANCM PDE6D GHRHR ADCYAP1R1 ADAMTS20 MROH6 PGR PYHIN1 CHRNB4 WFDC13 MAOA ATP10B TAC3 DUSP22 ACTR10 SNX14 IL5RA ATP5F1E FGF10 PTPRQ VANGL1 LSM14A CR1 WBP11 NUB1 RPS6 HACD2 CFI PAWR VWC2 POLR3B SRP54 STAU2 RPL11 EFHC2 DCLK1 FYB1 HTR3A ALDH1B1 PCP4 PMPCA AOX1 WDR20 ZSWIM2 SPATA13 SUGCT CLEC1B NCBP3 ELOVL2 PPEF2 LSM2 KLHL31 POLR2L LARS1 SELP NCCRP1 SPTLC1 CCN6 METTL21C TXNDC9 LRRTM4 SF3B1 LRRC3B ESAM BPIFC SLC20A1 GPR176 GADD45B TMEM132B ARL1 DGAT2L6 ZNF480 SEMA6B AVEN C9orf85 ADAMTSL5 WFDC8 ZNFX1 RTL9 ADAMTS18 SCN1A NFAM1 MFSD8 ARHGAP22 B9D1 UTS2 AFG2B BCS1L CEP44 DDX46 TTLL5 CNTN4 FGD2 MTCH2 CCR7 KLF14 LAMC2 IER2 ARAP2 PNPLA8 CD99L2 MTMR10 FOXO1 CCKAR R3HCC1L SIX4 POLR2M DDA1 ITGB8 PER2 CSNK1G1 SSU72 ARHGEF16 LIM2 ZMAT2 PUS7L PTH1R ZMAT4 NCKAP5 CBR3 ATP2B3 C1QL3 WSCD1 IGSF9 SAMHD1 TUBE1 GLMN ADAM21 LSAMP GLP2R POLR2B PCNX4 PIK3IP1 FDX1 RGPD5 UTY TMEM245 CLCA4 ENTR1 MAL2 PARP8 PLEKHG6 PKP1 SLC10A5 CD101 CHD6 VLDLR CHRM5 PERM1 PADI1 COL4A1 CYP3A4 ZNRF2 MCCC1 MARK1 PLIN4 PUSL1 LCK GNAL MYH1 NSUN7 ACY3 PTCD3 ELANE DDX27 LRP1B GLIS3 EVI5L TRIM56 KIAA0825 UBXN7 MED6 PUM1 ZNF408 CCN5 MELK H4C4 ERH FHL2 LIMCH1 DDO COL28A1 LIMS3 TPRG1 BCL2L2 FAM117B P3H2 CFAP418 IL1RAPL1 PKD1L2 GREB1L SLC25A13 SSUH2 GBA3 H3C3 NCOA2 PLCXD3 ASB1 COBL PODNL1 ITIH2 ALPK1 ZFY CRX PIK3C3 WFDC11 H3C2 PIDD1 SIPA1 SYT14 UBE2B CCNB2 TMEM135 SEC11A ZNF592 NUAK1 SLC35F3 STK26 RAB3GAP1 MALSU1 NSL1 ABCB5 NIPAL4 ITGB3 TAFA3 CCDC122 CD70 ANOS1 SYT9 F13A1 NUP35 ERBB3 BMPER MPP2 AQP4 CLEC6A ELF1 C3orf52 LRRC1 CNTN6 CPT1B NDC80 ITGAV FKBP5 RALYL GAD2 DACT3 IL32 KDM3A H2BC15 ANKRD13C ELMOD1 GRID2 MRPL46 FMN1 CDK5RAP2 TMEM216 GPRC5A TPO PRDX4 SGMS2 CPZ SERAC1 ACVR1B SOX21 GCLC WFDC10B PPP1R1C FKBP15 ZNF213 DDX50 GSDMD CYP2U1 FCHO2 UBTD1 CACNG1 SLC8A1 EHF TGFBR3 ADAMTS12 PHF10 HAP1 SEC63 SHFL SESTD1 SEZ6L ECD SLC67A2 FUBP1 SPINT4 MAN1A1 USP21 SDC2 PRKD2 SMPDL3B ZNF283 HEBP2 SYT1 MEOX2 CCDC34 LINGO2 REST IRAK3 APCDD1 CPVL EEIG2 ZDHHC13 FBLN7 APELA KIRREL3 KCNIP4 CLEC12B ATRX PRDM4 RCC2 GRIK1 SIK1 VEZT NBEA MTA1 DAZL AK5 VAPB NOXA1 LRRFIP1 IL21R GOLGA6L1 EXO5 MTMR7 URB1 TENM3 CCDC181 MYCBP2 TPM1 TMEM192 CDH10 MIS18A SDK1 LMNA ARHGAP20 CACNA2D3 WNT3A PPP2R2A IL7 SEMA3A LMNTD1 RGS7 ID4 EGFL7 B4GALNT4 ECPAS LIMK2 SREK1 TLDC2 LYPD6 ANXA7 PPP2R2C PARM1 COL12A1 SIRAL2 SCAF1 TP53BP1 CLEC4E H2AC6 ANO6 TRIM58 PPP3CA ALKAL1 ZMYM5 ADGRG6 ZFYVE1 GNG12 SERTAD4 EPN2 GRIK2 ST8SIA4 STRN4 ZNF573 BCL2L2-PABPN1 EBF2 MALRD1 TTK NOA1 ADAMTS16 CALU RBBP8NL SLC12A6 CDC27 SPRTN SIRAL1 ATP4B PIK3CB OLFML2B CDKN2A FAM149B1 AOAH MSANTD2 NMU ORMDL1 CEP162 MEI4 EMP1 NOVA1 YAF2 PDK3 IL7R FBLN2 CATSPERT PLEKHG4B METTL2B SLC5A8 APOB BHMT COL5A3 PDE10A MAP3K19 ADGRE3 PLEKHG1 C10orf67 CCSER2 SHISAL2B ZCCHC17 RPL37A LIG4 STYK1 GJB1 CDH7 ZNF831 MTG2 PPM1G NCBP2 CAMK1G CCAR1 EIF4A2 HTR3E PZP RPS6KB1 RPS15 VWDE ERRFI1 AKR1B1 FMO1 LECT2 ZFAND6 GALNT17 PPIF SMC1B C1D DOCK8 OPRM1 UXS1 FBXL2 SSTR1 CCDC25 POU6F2 PPP2R5E MECOM OSR2 UNC5B AKR1B15 VNN1 ANKRD2 BAIAP2 STK10 EIF2B3 POGLUT2 NUDT14 SLC29A1 LARP1B FAM171A2 WNT3 MED17 GEMIN6 PPP3CB GAB1 NELFCD MELTF KCTD12 TXN MRPL55 PALM TNN WASHC5 TUBB1 GAS7 PCBD2 ANKRD33B CUL4B SAMD13 PTN ADSL ADCY2 TOP6BL USP53 ARF1 KNG1 SPOPL EIF1AD DNAJB4 RPA2 ASB2 ASPG IGF1R AGMO BCAN ABTB2 ADAM22 PGPEP1 EPRS1 HLTF GRIN2A NELL1 SCNN1D CYP2A7 ALLC SPAM1 DHCR24 TRAF7 CCNQ PODN SLC25A20 TTLL1 CD9 ABLIM2 C1orf146 TJP1 ARHGAP6 CHMP4C GDF15 MS4A3 CENPU ANKH HCFC2 LDHC TTLL8 RGS5 IQCN ZC3H11B SPIC CNTNAP3 ENTPD8 TMEM59 ENPP2 LBH ZNF703 SYNJ2 GAS2 IFNA1 SYNE3 IL17REL ASCC3 GSDMA PKD1L1 IKBKG ATG101 NKD2 LRRC49 GABRA5 ADORA1 LRTM3 WNT2B HYLS1 STT3A MLEC APBA1 PBK MPC1 CPT2 CNTNAP2 CYB5R5 MFSD1 NKX2-6 CDK19 CNTFR ARMH4 MFSD6 NBPF6 NDST4 SKAP1 TMEM41A MPP7 AGR2 COL4A6 STK33 RNPC3 FAM229B GRB7 CNKSR2 MYL3 TBL1XR1 CTBP2 SNX10 TNFRSF9 USP26 YTHDF3 CDH12 HIF1A REV1 SMIM31 UBQLN4 STMND1 METTL8 GCK FAT3 TIAM1 FBXW7 DYNC1I2 CERT1 TIMM9 ABI3BP PGGHG IL17RB SLC39A5 ESRRB B3GALT5 BACE2 ASNSD1 LRRCC1 VPS13A RHOH NOL9 CIMIP1 FNDC1 SLC24A2 LDB1 TMEM183A TTC3 SCG3 CIP2A PIWIL1 PTPN1 PRDM14 RIN1 DSP SLC45A3 RCN1 TKFC EGLN3 LGI2 IL23R PCSK2 EHMT1 CDCP2 UNC119B ROBO2 MYL5 SLC10A2 HSD17B4 COX7A2 MOGAT3 H1-2 SYCE3 SERPINA5 HUNK GPR180 HELZ GALNT3 P2RY1 PEX5 MON2 KLHL2 YTHDC1 GRK1 ARHGAP45 DBF4 SMARCA5 WASF1 H1-4 EDA2R DMAC2L SORCS1 GLDC CFD MYO10 NEK9 DNMT3B RTKN2 RBMY1D HS3ST2 THEMIS SLC12A7 ZC3H8 LACTB HUS1 BTBD8 CDH1 TWF1 MRPL13 LY96 ITGAM EFCAB9 KRT8 OPN5 PTGIR SNTG2 CA13 SPOCK3 PHF3 AGAP3 TAAR2 CRISPLD2 EFL1 NCOA7 SELENOP GLOD4 KBTBD8 MINDY4 FAM180A ADAMTSL1 KIAA1328 TENT5A ERLIN2 RTTN NDUFAF6 CD84 SETD3 SLC25A53 SEC14L3 ATP8A1 ZSCAN2 SH2D2A N4BP2L1 LDLRAD1 APBB1IP TNFRSF1A ADAM33 GPRC5B TCN1 MINDY2 NTMT1 PTPRF FNDC7 KIDINS220 MLLT6 MRPS16 PTER AADACL4 KIAA0930 NECAP1 SLC38A6 GNAI2 PDSS1 PRKAR2A PROCR MYB LUZP2 WDR24 BMP4 CYP2C18 RPA1 H4C5 CSRP3 GRM7 EIF5B DHX33 SLAMF1 SLC6A1 CLCA1 WDFY1 TRPC4 C9orf153 PAH LMBRD1 STAB2 CPSF7 GLT8D2 FOXI2 SGIP1 EPG5 PRPF40B ZNF627 KCTD1 DR1 CLCA2 BRWD1 IFI44L LUC7L CERS1 CHST10 TRA2A RPL36 IGFBP7 LPAR1 PCDH11Y ABCA6 ANKAR LRAT ZNF705B CPEB4 KHDRBS1 MAP3K13 MTR IFT27 C5 SYT16 ZNF385D DPT TMEM200C ADCY5 MIIP CDH18 GJA3 ZRANB2 MRC1 KCNH6 STRADB GALE CXCL13 MKS1 UBE2W UTP23 EML3 SHC2 SOX30 VARS1 LRRC2 CD200 ALG1L2 DCT ADAMTS15 GUCY1A2 GTSE1 GFRAL NOVA2 SIGLEC1 GFUS ZC3H18 DNAAF6 CHEK1 C1GALT1 CD33 MS4A6A RAB38 SPNS2 STOX1 UBR4 ZHX3 LYG1 SUGT1 HTR3B MLN GALM MRPS9 SETD4 IMPA2 PDLIM5 SEMA3E TXLNA MAGI1 MAGEA6 ADCYAP1 DNAJB11 DCLRE1A CALB1 STK32A BIVM-ERCC5 PAX5 IL1R2 IL17C ARID4A ATP13A1 RNF144B CFAP77 FYRD1 UPP1 NHSL1 ALDH3B2 CADPS CLEC9A BPGM MTCL2 ILDR2 TRAM1 KIF17 TRMT11 ACADS EGFL6 NLRP2 SLC6A6 GALNT15 GAP43 CNTNAP5 TTLL7 LPCAT2 ASAP2 ZNF334 ARL17B HSD17B2 DHRS2 KYNU PRB3 IL1RAP DNAJC9 SLC35E4 ATG3 RSPO2 HECW1 UNC80 PLPP2 PAPSS2 DDB1 SNX9 ACADSB PCDH11X ATP13A2 SZT2 CADPS2 TRIM63 NAAA TXNRD1 PAX7 BCR PGAP3 MT-ATP8 GLT1D1 TMEM156 EML5 SLC5A10 VSNL1 RAPGEF5 PIGK CACNG5 TRAPPC11 KCNJ3 GALNTL6 TNXB LRRN1 CCDC186 SRBD1 PIK3R6 RHEB TSPAN12 ZRANB3 PDGFRL TTN NRN1 DIPK2A CLEC1A LAMP2 SRFBP1 VWF OSTM1 TFAP2C ZNF142 AP1M1 SNRNP35 SGPL1 SEMA7A NPFFR2 FGD6 BRAF SH2B2 WFDC9 RSRP1 TMEM164 USP54 COL7A1 SHISA6 TRDN PASD1 UNC5D ERBIN NSMF FGF2 UQCC5 SASS6 SLC22A23 ZNF775 PLB1 DGKB SLC27A6 ANKRD60 PCNP NMS NUDT8 MRFAP1 ASCC2 AKR1B10 MLIP RARB SERPINE2 TMEM233 STAC BIN2 SLC41A1 SREK1IP1 SALL4 LRRC25 ZMYND19 ASZ1 SPART SMPX GLS2

Column: ccr-24-1240_supplementary_table_8_suppst8.xlsx-Supp_Table_8-Supplementary_Table_8
Genes (7): PMS2 HDAC6 EFL1 MSH6 TFG MLH1 MSH2

Column: ccr-24-1240_supplementary_table_9_suppst9.xlsx-Supp_Table_9-Supplementary_Table_9
Genes (14): SPATA33 CHMP1A PRDM14 NTF3 CNTNAP4 VWA5B1 PRLR SAXO2 EFL1 FAM174A HSD17B2 ST8SIA4 RABL3 CDH20

Column: ccr-24-1240_supplementary_table_12_suppst12.xlsx-Supp_Table_12-Unnamed_2
Genes (12): HAUS1 GGCX RNPEPL1 SOAT1 TOP3B MKI67 MYOF PTP4A1 SETD1A CTNNB1 MYH6 TRIP11

Column: ccr-24-1240_supplementary_table_13_suppst13.xlsx-Supp_Table_13-Unnamed_4
Genes (8): PTP4A1 TRIP11 SOAT1 GGCX RNPEPL1 SETD1A TOP3B MYH6
